Paper: PMC9300761
Gene lists read by software from the paper's tables and supplementary files (Rummagene). Names were converted to human gene symbols, whatever the organism studied; row order is not kept.

Column: mmc2.xlsx-Table_S3_dmr-Unnamed_8
Caption: powered studies to improve our understanding of the role of DNA methylation in osteoarthritis (**supplemental note S1**)  Data S1. Table S1–S13
Genes (1386): A1BG, A2M, ABCB9, ABCC4, ABCF1, ABCG1, ABHD14A, ABHD16B, ABI3, ABLIM2, ABR, ABTB3, ACAN, ACAP2, ACAP3, ACBD4, ACOT7, ACOXL, ACSL1, ACSM3, ACTB, ACTG2, ACTN1, ACTN3, ACY3, ADAM12, ADAM19, ADAMTS13, ADAMTS17, ADAMTS18, ADAMTS2, ADAMTSL5, ADARB2, ADCK2, ADCY7, ADGRD1, ADGRL4, ADM, ADM5, ADORA1, ADPRHL1, ADRA1D, ADTRP, AFAP1L2, AGAP1, AHNAK, AHRR, AJUBA, AKAP10, AKT3, ALDH1L1, ALDH1L2, ALDH3B1, ALDH8A1, ALDOA, ALDOB, ALDOC, ALG10B, ALOX12, ALOX5, ALPK1, ALS2CL, ALX4, AMBRA1, AMN, AMPD2, AMPD3, ANK2, ANKDD1A, ANKRD11, ANKRD22, ANKRD33B, ANO4, ANPEP, ANXA2R, AP2A2, APBB1IP, APCDD1, API5, APOL6, AQP1, ARAP1, ARHGAP22, ARHGAP27, ARHGAP45, ARHGAP9, ARHGEF10L, ARHGEF15, ARHGEF16, ARHGEF18, ARID1B, ARID3A, ARID5B, ARL4D, ARL5C, ARPP21, ARRDC4, ARSB, ASAP2, ASAP3, ASB2, ASB4, ASCL2, ASIC2, ASIC4, ASL, ASPNAT, ASTN1, ATG16L2, ATG4D, ATOH1, ATOH8, ATP10A, ATP2C2, ATP6V0B, ATP6V0C, ATP6V1B1, ATP8B1, ATP8B2, B3GNT9, B4GALNT3, B4GALNT4, B9D1, BAALC, BAG6, BAIAP2, BANP, BCAN, BCAR1, BCDIN3D, BCL10, BCL6, BGLAP, BIK, BLNK, BLVRA, BMAL1, BMERB1, BMF, BMP7, BPI, BPIFB1, BRD2, BRD4, BRSK2, BSND, BTBD2, C11orf52, C17orf67, C1QTNF1, C1QTNF8, C1orf115, C1orf162, C1orf174, C1orf210, C1orf226, C1orf74, C22orf15, C22orf42, C2CD2, C5orf24, C9orf152, CABLES1, CACNA1A, CACNA1H, CACNA1I, CACNA2D2, CACNB1, CACNB2, CADM3, CALHM1, CAMK1D, CAMKK1, CAMKV, CANT1, CAPN1, CAPN15, CAPSL, CASZ1, CBFA2T3, CCDC102A, CCDC106, CCDC136, CCDC167, CCDC57, CCDC71, CCDC80, CCDC88C, CCDC90B, CCDC92, CCKAR, CCM2L, CCN2, CCN4, CCND1, CCRL2, CD14, CD300E, CD38, CD59, CD6, CD68, CD7, CD70, CD79B, CD81, CDC20, CDC42BPB, CDC42BPG, CDH1, CDH4, CDH5, CDHR2, CDHR4, CDHR5, CDK14, CDK18, CDKN1C, CDX2, CELF3, CELF4, CELSR1, CEND1, CENPV, CEP295, CEP70, CEP85, CEP97, CERS4, CES3, CES5A, CFAP251, CFAP44, CHADL, CHD1L, CHFR, CHID1, CHLSN, CHMP6, CHRD, CHRM1, CHRNA1, CHRNB4, CHST15, CIT, CLASP2, CLCC1, CLDN14, CLDN19, CLEC11A, CLEC1A, CLEC3B, CLMN, CLPTM1L, CLRN3, CLYBL, CMIP, CMPK1, CNBP, CNKSR1, CNOT12, CNR1, CNTNAP1, CNTNAP4, COASY, COL11A2, COL12A1, COL14A1, COL1A1, COL27A1, COL3A1, COL5A1, COL6A3, COL9A1, COL9A3, COLEC12, COLGALT1, COMMD7, COMP, CORO1B, COXFA4L2, CPA1, CPEB4, CPN1, CPSF4L, CPXM2, CPZ, CR1L, CREB5, CRISPLD2, CRLF1, CRTAC1, CRTC1, CRY2, CRYL1, CSDC2, CSF2, CSMD3, CST9, CTBP1, CTPS1, CTSG, CUX1, CUX2, CX3CL1, CXCL14, CXCL17, CXXC5, CYB561D1, CYB5R3, CYFIP1, CYP1B1, CYP26C1, CYP2C18, CYP2W1, CYTH1, DAAM2, DAB2IP, DCTN1, DDIT4, DDO, DDR1, DEAF1, DEDD2, DEF6, DEFB124, DENND1B, DENND1C, DENND2B, DENND2D, DENND3, DHRS7C, DHX16, DHX35, DHX58, DIP2C, DISP1, DLG4, DLGAP1, DLGAP2, DLK1, DLL3, DLL4, DLX1, DLX5, DMRT2, DNAAF5, DNAJC22, DNASE1, DNHD1, DNMT3A, DNMT3B, DOCK9, DOP1B, DPF3, DPP6, DPT, DRC1, DSP, DSTN, DTHD1, DTX1, DTYMK, DYNC1H1, DYSF, EBF3, ECE1, EDN3, EFEMP2, EFNA1, EFNA3, EGR1, EHBP1L1, EHD1, EHMT1, EHMT2, EIF4A1, EIF4G1, EIPR1, ELF1, ELF3, ELFN1, ELMO3, EMP1, EN1, ENPP6, EP400, EPB41, EPHA2, EPHX3, ERG, ERICH6B, ESPNL, ESR1, ESRP2, ESRRG, ETFBKMT, ETNK1, EVI5L, EXOC2, EXOC3L4, EYA4, F10, FAAP100, FAAP20, FAM131A, FAM178B, FAM180B, FAM181B, FAM20C, FAM219A, FAM24B, FAM53B, FBH1, FBLN2, FBN1, FBN3, FBRSL1, FBXL18, FBXL22, FBXO17, FBXW7, FDXR, FEZ1, FFAR1, FGD4, FGF1, FGF19, FGFBP1, FGFR2, FGFR3, FGR, FIBIN, FIS1, FITM1, FKBP2, FLII, FLNB, FLT4, FMNL1, FOXD2, FOXF1, FOXK1, FOXP1, FOXP4, FOXS1, FREY1, FRMD1, FRMD4A, FRMPD2, FSCN2, FSD1, FURIN, FXYD1, FZD10, GABBR1, GABRA2, GABRA5, GABRA6, GAD1, GAL3ST3, GALNT10, GALNT15, GAS2L1, GAS7, GATA4, GBX2, GCNT2, GCOM1, GCSAML, GDAP1L1, GDF10, GDPD4, GDPD5, GFAP, GFI1, GFRA4, GGCT, GHRL, GIGYF1, GIMAP4, GIPC1, GIT2, GJA4, GJD3, GLCCI1, GLDN, GLIS1, GLIS2, GLRX, GLUL, GMDS, GNA12, GNB3, GOLGB1, GP9, GPD1, GPHA2, GPR137B, GPR158, GPR160, GPR25, GPR37L1, GPR62, GPR68, GPRC5A, GPRC5C, GPRIN2, GPSM1, GPT, GPX6, GREB1, GRHL2, GRIK3, GRIK4, GRK5, GRM4, GSDMB, GSTA3, GSX2, GUCA2A, GZMB, H2AJ, HAAO, HAPLN4, HAPSTR1, HBEGF, HCAR1, HCN1, HDAC11, HDAC4, HDAC9, HEATR5A, HECW1, HEPHL1, HHAT, HHIPL1, HIC1, HID1, HIF3A, HIP1R, HLA-DOA, HLA-DPB1, HLA-F, HLX, HMGCLL1, HMGN4, HMHB1, HNF1B, HOGA1, HOXA10, HOXA3, HOXB1, HOXB2, HOXB3, HOXB4, HOXB7, HOXB9, HOXC10, HOXC13, HOXC4, HOXC8, HRC, HSD17B8, HSPA12B, HSPA9, HSPB7, HTR1D, HTRA1, IDH1, IFFO1, IGDCC3, IGFLR1, IGSF21, IGSF9B, IL17REL, IL18BP, IL36R, IL4I1, ILF3, IMPA1, INF2, INPP5A, INS-IGF2, INSR, IQCN, IQSEC1, IRAG1, IRF2BP1, IRF6, IRF7, IRX3, IRX5, ISLR, ISLR2, ITGA2B, ITGA3, ITGA6, ITGBL1, ITIH1, ITIH5, ITM2C, ITPKA, ITPKB, ITPR2, JAK3, JAKMIP1, JAKMIP2, JAML, JSRP1, JTB, KANK2, KCNAB3, KCNC1, KCNE4, KCNH2, KCNH3, KCNIP2, KCNMA1, KCNN2, KCNN4, KCNQ1, KCTD2, KDM4B, KDM4C, KHDC3L, KIAA0232, KIAA0319, KIAA0513, KIAA0930, KIAA1549, KIF13B, KIF1A, KIF1B, KIF25, KIF3C, KIF5C, KIFC3, KLF13, KLF16, KLHDC9, KLHL14, KLHL17, KLHL21, KLHL26, KLHL30, KLK14, KNDC1, KRT12, KRT17, KRT222, KRT23, KRT71, KRTAP13-1, L1TD1, LAG3, LAMC2, LAPTM5, LARP1, LARP6, LAT, LCK, LCP1, LDB3, LDHD, LDLRAD3, LDLRAD4, LEFTY1, LENG8, LGALS12, LGALS2, LHPP, LHX6, LIMCH1, LIMK1, LIMS2, LMF1, LMO3, LMO4, LMTK2, LMX1A, LMX1B, LNPEP, LNX1, LOC728392, LOC728743, LOXL1, LOXL2, LOXL3, LPAR5, LPCAT1, LRFN1, LRP1, LRP5, LRRC14B, LRRC32, LRRC3B, LRRC56, LSMEM1, LSP1, LTB, LTBP1, LTBP3, LTC4S, LTK, LY6G6D, LY6G6F, LY9, LYL1, LYPD1, LYPD2, LYVE1, MACROH2A1, MAD1L1, MAFB, MAGI1, MAMSTR, MAP1LC3B2, MAP4K1, MAPK8IP1, MARCHF10, MAST2, MATCAP1, MATN3, MBD1, MBL2, MBP, MC1R, MCF2L, MCHR1, MDC1, MECOM, MED15, MEGF11, MEGF6, MERTK, MESP2, METRNL, MFAP5, MFHAS1, MFSD6L, MGAT1, MGAT5B, MGMT, MGRN1, MIB2, MIDEAS, MIEF1, MINDY4, MKNK2, MLLT1, MLPH, MMEL1, MMP9, MOG, MPIG6B, MPL, MPPED2, MPZL3, MRFAP1, MRGPRE, MSC, MSI2, MSX1, MTA1, MTCL3, MTHFD1, MTMR11, MUC5B, MUC7, MUS81, MUSTN1, MXD4, MYBBP1A, MYBPHL, MYLK, MYO18A, MYO1G, MYO7A, MYOCD, MYOZ2, MYPOP, MYT1L, NADK, NAT14, NAV1, NBEAL2, NCAM2, NCK1, NCMAP, NCOR2, NDE1, NDRG2, NDRG4, NDUFS2, NDUFV1, NECAB1, NEK10, NFAM1, NFASC, NFATC1, NFIC, NFIX, NFKBIA, NHERF1, NHSL1, NHSL3, NINJ2, NKX2-6, NKX2-8, NKX6-1, NLRP3, NME9, NOSTRIN, NPB, NPFF, NPHP4, NPPA, NQO2, NR1H2, NR2E1, NREP, NRIP2, NRN1L, NRXN2, NSMF, NTMT2, NTRK3, NUMA1, NUP153, NUP210, NXN, OBSCN, OGG1, OLFM2, OLIG3, OR2H2, OSBPL11, OTOP3, OTX2, P2RY6, P4HTM, PACRG, PACS2, PADI1, PAK5, PALD1, PALM, PAMR1, PANX1, PANX2, PAQR5, PAQR6, PAX1, PAX4, PAX6, PAX7, PCBP3, PCGF1, PCIF1, PCSK6, PCSK9, PDE4A, PDE6B, PDLIM2, PDLIM4, PDLIM7, PDSS2, PDXDC1, PDYN, PEAK3, PEBP4, PEF1, PEMT, PENK, PFKFB3, PFKP, PGF, PHACTR1, PHC2, PHF1, PHF13, PHF21B, PHKG1, PHLDB1, PHRF1, PHYHIP, PHYKPL, PI4KB, PIEZO1, PIK3AP1, PIP4K2A, PIP5K1C, PIRT, PITPNM3, PITX1, PIWIL2, PKHD1, PKNOX1, PKNOX2, PKP1, PLA2G15, PLA2G4F, PLA2G6, PLAGL1, PLCB2, PLCH1, PLCH2, PLEC, PLEKHA4, PLEKHG4B, PLEKHG6, PLEKHM3, PLEKHN1, PLIN5, PLXNA1, PLXNB1, PLXNB2, PMEPA1, PNISR, PNLIPRP1, PNMA8B, PNPLA5, PODNL1, POLR1A, POLR2L, POMC, PPBP, PPDPF, PPFIA3, PPM1F, PPP1R16B, PPP1R18, PPP1R1B, PPP1R36, PPP5C, PPT2, PRDM1, PRDM13, PRDM16, PRDM8, PRELP, PRKAG2, PRKAR1B, PRKCA, PRKCD, PRKCZ, PRKN, PRLHR, PROKR1, PROM2, PRR35, PRRC2A, PRRT1, PRRT3, PRRT4, PRTN3, PSCA, PSMB10, PSMG3, PSORS1C1, PTBP1, PTDSS1, PTGIR, PTGR3, PTH1R, PTK2B, PTK6, PTK7, PTP4A3, PTPN12, PTPN6, PTPRN2, PTPRS, PWWP2A, PWWP2B, PXDN, PYCARD, PYGM, PYGO2, R3HDML, RAB25, RAB26, RAB35, RAB36, RAB40C, RABL6, RADIL, RAI1, RALGPS1, RAP1GAP, RARA, RARG, RASA3, RASGEF1C, RASIP1, RASL10A, RASSF1, RASSF5, RAX2, RBFOX3, RBM14, RBM47, RBP1, RBPMS, RDH5, REC8, REG3G, RER1, RFC2, RFFL, RFLNA, RFX1, RFX4, RFX8, RGL2, RGL3, RGMA, RGR, RGS5, RHOD, RHOF, RHPN1, RILP, RIN2, RING1, RIOK3, RIPK3, RIPOR1, RIPOR2, RNASE7, RNASE8, RNF112, RNF13, RNF144A, RNF213, RNF39, RPL22, RPLP1, RPP21, RPS6KA2, RPS6KA4, RPUSD1, RSPH4A, RSPO3, RTEL1, RTKN, RTN4R, RUNDC3A, RUNX1, RUNX1T1, RUNX3, RWDD3, RXFP4, RXRB, RYBP, S100A5, S100A8, S100B, SACK1F, SAMD11, SAMD5, SAMM50, SARDH, SBK2, SCAP, SCN4A, SCNN1A, SCOC, SCUBE1, SCUBE3, SDC1, SDCCAG8, SDK1, SEC16B, SEMA3B, SEMA4C, SEMA5B, SEPTIN1, SEPTIN5, SEPTIN9, SERINC2, SERPINA12, SERPINB6, SERTAD2, SFRP1, SFRP2, SFRP4, SFXN5, SGCG, SGTA, SH2D3A, SH3BGR, SH3BP2, SH3PXD2A, SH3RF3, SHANK2, SHANK3, SHISA3, SHMT1, SHMT2, SIM2, SIRPA, SIX2, SIX5, SKI, SKIC2, SKOR1, SLAMF1, SLC10A6, SLC11A1, SLC12A4, SLC12A5, SLC12A7, SLC12A8, SLC16A3, SLC16A5, SLC17A8, SLC22A11, SLC25A22, SLC25A29, SLC25A34, SLC25A47, SLC27A1, SLC29A1, SLC33A1, SLC34A3, SLC35C1, SLC35F3, SLC38A10, SLC39A7, SLC41A3, SLC44A2, SLC44A3, SLC44A4, SLC4A11, SLC4A9, SLC5A8, SLC6A1, SLC6A19, SLC7A5, SLC7A8, SLC9A3, SLC9D1, SLCO1C1, SLIT3, SMAD3, SMO, SMOC2, SMURF1, SNAP91, SNTG2, SNX31, SOCS3, SOD3, SOFU1, SOHLH2, SORBS2, SORCS2, SOX1, SOX14, SOX8, SPACA6, SPART, SPATA24, SPEF1, SPEG, SPI1, SPINT1, SPMIP5, SPOCD1, SPRR3, SPTBN2, SPTSSB, SRCIN1, SRD5A2, SREBF1, SRGN, SRRM1, SRRM4, SRSF12, SS18L2, SSBP3, SSU72, ST14, STAB1, STAMBPL1, STEAP2, STIP1, STK24, STK40, STMN3, STOX2, STRA6, STXBP5L, SUN1, SUSD2, SVIL, SYNC, SYNE2, SYNE4, SYNGAP1, SYNJ2, SYNPO, SYT14, SYT15, SYT8, TAFA3, TAGLN, TANC2, TAP2, TBC1D16, TBCD, TBX15, TBX2, TBX20, TBX3, TBX4, TBX5, TBX6, TBXT, TCEANC2, TCERG1L, TCF21, TCF7L1, TECR, TEF, TEX26, TGFB1I1, TGFB3, TGFBR3, TGM6, TH, THRA, TIAL1, TIE1, TIPE2, TIPE3, TJAP1, TLE3, TMC5, TMEM100, TMEM102, TMEM120B, TMEM132C, TMEM184A, TMEM190, TMEM196, TMEM212, TMEM26, TMEM51, TMEM98, TMPRSS5, TNF, TNFRSF1A, TNFRSF8, TNK1, TNNI2, TNP1, TNS1, TNS2, TNS3, TNXB, TOGARAM2, TOLLIP, TOM1L1, TOX3, TPCN2, TPM4, TPO, TRAF1, TRAF3, TRAPPC12, TREML2, TRIL, TRIM10, TRIM15, TRIM26, TRIM29, TRIM40, TRIM46, TRIM47, TRIM7, TRIO, TRIP13, TRMT44, TRPC7, TRPM2, TRPV4, TSBP1, TSC2, TSKU, TSPAN1, TSSC4, TSTD1, TUBB1, TUBG2, TULP4, TWIST1, TYK2, UBE2C, UBXN6, UCMA, UCN, ULK1, UMODL1, UNC13A, UNC13D, UNC5A, UNC5CL, UPK1B, UPK3A, USP3, USP44, USP46, UTP3, UVSSA, VAMP8, VARS2, VAX2, VEPH1, VGF, VGLL4, VPS52, VSIG2, VTCN1, VWA3A, VWA5B1, VWA5B2, WBP1L, WBP2NL, WDR46, WDR88, WFIKKN2, WIPI2, WNK4, WNT16, WNT2, WNT5A, WT1, WWP2, XKR5, XRCC3, YKT6, YPEL3, YTHDF2, YWHAG, ZAP70, ZBTB16, ZBTB20, ZC3H12A, ZC3H12D, ZC3H3, ZCCHC14, ZDHHC2, ZFHX3, ZFYVE21, ZFYVE28, ZIC1, ZIC4, ZIC5, ZKSCAN1, ZMIZ1, ZNF10, ZNF195, ZNF239, ZNF354B, ZNF385A, ZNF385B, ZNF423, ZNF428, ZNF454, ZNF474, ZNF502, ZNF518B, ZNF574, ZNF575, ZNF578, ZNF593, ZNF598, ZNF620, ZNF687, ZNF70, ZNF703, ZNF710, ZNF814

Column: mmc2.xlsx-Table_S11_mr-Table_S11_List_of_significant_Mendelian_randomization_results_reporting_putative_causal_effects_of_methylation_sites_on_OA_GWAS_traits_in_joint_tissues
Caption: powered studies to improve our understanding of the role of DNA methylation in osteoarthritis (**supplemental note S1**)  Data S1. Table S1–S13
Genes (12): BSN, COL11A2, COLGALT2, CYRIA, ILF3, MAD1L1, MFHAS1, OGFOD2, SLC43A2, SND1, STK25, WWP2

Column: mmc2.xlsx-Table_S12_coloc-Unnamed_14
Caption: powered studies to improve our understanding of the role of DNA methylation in osteoarthritis (**supplemental note S1**)  Data S1. Table S1–S13
Genes (15): ANKRD29, ATG4D, CRADD, FAM53A, HLA-DMA, HLA-DOA, HLA-DPA1, MFHAS1, MST1R, NQO1, RPP25, SPATA33, TGFA, VPS52, WWP2

Column: mmc2.xlsx-Table_S12_coloc-Unnamed_23
Caption: powered studies to improve our understanding of the role of DNA methylation in osteoarthritis (**supplemental note S1**)  Data S1. Table S1–S13
Genes (26): ALDH1A2, ANKRD29, ARL6IP4, ATG4D, CABLES1, CHMP1A, CRADD, DNM2, FAM53A, HLA-DMA, HLA-DOA, HLA-DPA1, HLA-DPB1, LTBP1, MFHAS1, MON1A, MST1R, NQO1, OGFOD2, QTRT1, RPP25, SMG6, SPATA33, TGFA, VPS52, WWP2
